Gene lists read by software from the paper's tables and supplementary files (Rummagene). Names were converted to human gene symbols, whatever the organism studied; row order is not kept.

Genes (32): HSD17B14, SLC36A2, DCHS1, CLEC3B, UROS, MAP3K5, SLC28A2, UNC79, AKT3, NDST3, STRA6, CYP2E1, SLC14A1, KRT20, SEC61G, GLI2, DDR1, GPR15LG, TIPARP, ZNF804B, CEMIP, SCAP, SPATA18, TEX264, FXN, LARP6, GJD4, PGLYRP2, SNX8, TFAP2E, KRT33B, LTBP3
Column: WJG-22-10325.nxml--Gene_symbol
Caption: Analysis of the Illumnina Beadchip**4**  Significant DNA methylation alterations of age-related CpG sites in colorectal cancer samples compared to adenoma tissueLTBP3SEC61GHSD17B14TIPARPFXNAKT3LARP6NDST3PGLYRP2KRT33BTEX264ZNF804BCYP2E1MAP3K5CLEC3BDCHS1UNC79DSCR9TFAP2EDDR1SLC14A1SNX8CEMIPSLC28A2GJD4C2orf47SCAPUROSSTRA6SPATA18SLC36A2GLI2C10orf99KRT20

Paper: PMC5175245
